Paper: PMC11094146
Source: Rummagene, which extracts columns of genes from supplementary tables. Genes are given as human symbols even where the study used another organism, and not in the table's order.

Column: 41598_2024_61022_MOESM1_ESM.pdf-1-Unnamed_0
Genes (28): ASXL1, BCOR, CEBPA, DNMT3A, ETV6, GATA2, IDH1, IDH2, JAK2, KIT, KMT2A, KRAS, NPM1, NRAS, PHF6, PTPN11, RUNX1, SETBP1, SF3B1, SMC1A, SMC3, SRSF2, STAG1, STAG2, TET2, TP53, U2AF1, WT1

Column: 41598_2024_61022_MOESM1_ESM.pdf-4-Unnamed_0
Genes (25): ASXL1, BCOR, CEBPA, DNMT3A, ETV6, GATA2, IDH1, IDH2, JAK2, KIT, KMT2A, KRAS, NPM1, NRAS, PHF6, PTPN11, RUNX1, SETBP1, SF3B1, SMC1A, SMC3, SRSF2, STAG1, STAG2, TET2
